Source: Rummagene, which extracts columns of genes from supplementary tables. Genes are given as human symbols even where the study used another organism, and not in the table's order.

Genes (12): ARHGEF15 PLEKHM1 MAB21L3 C2 C5 F2 NDUFA2 SEMA4D UBA7 DIO2 F5 F8
Column: cddis2016193x1.docx-1-Supplementary_Table_4_The_score_of_immunohistochemical_staining_in_tissue_array_Supplementary_Figure_1c_4
Caption: Click here for additional data file

Paper: PMC4973343
